Paper: PMC8607427
Gene lists read by software from the paper's tables and supplementary files (Rummagene). Names were converted to human gene symbols, whatever the organism studied; row order is not kept.

Column: 43556_2021_Article_29.nxml--Protein
Caption: CDK5-mediated phosphorylation signaling cascade exhibits chief effect on multiple cancer progression (Fig. 3, Table **2**)  CDK5 mediated phosphorylation events in cancersK-RasSTAT3c-MycERK5FAKPIKE-A
Genes (5): KRAS MAPK7 MYC PTK2 STAT3
